Paper: PMC12635735
Source: Rummagene, which extracts columns of genes from supplementary tables. Genes are given as human symbols even where the study used another organism, and not in the table's order.

Column: mmc1.docx-1-Gene
Genes (73): BMP10, PDGFRL, FCGR3B, TRABD, F2, SLC5A5, TNNT2, C4BPA, NOTUM, CRP, FKBP6, SPON1, CCL14, CLEC11A, ADAMTSL2, F9, TFPI, EGFR, DIXDC1, ANGPT2, CLSTN3, SERPINA10, PRTN3, IGDCC4, NAT1, COL6A2, WNT3A, ASAH2, FBLN5, PLA2G2A, PXDNL, SEMA7A, CDH7, PRSS2, H2BC26, CASQ1, AGRP, MSR1, GNPTG, NRP1, CHFR, TXNDC11, KDR, MFAP4, BSG, INHBB, TEX29, STOML1, F7, OLFML3, PXDN, AGER, F10, CSF1, IGFBP7, CLSTN2, NRP2, NPFF, NPPB, KERA, APOL1, SEMA3C, CPB1, CHST15, GRB14, CAMK1, RBP7, PROS1, LAG3, GOT1, ENPP2, HS3ST5, ACP5
